Paper: PMC8384175 (part 9 of 12)
Source: Rummagene, which extracts columns of genes from supplementary tables. Genes are given as human symbols even where the study used another organism, and not in the table's order.

Column: pcbi.1009224.s006.xlsx-KIRP-Unnamed_7
Caption: Selected samples and features.(XLSX)  Click here for additional data file
Genes (1931): A1BG A1CF ABCC5 ABHD12B ABHD15 ABHD5 ABHD8 ABI2 ABI3 ABRAXAS1 ABTB2 ACACB ACAD10 ACBD4 ACKR2 ACOX1 ACP5 ACTC1 ACTR10 ADA2 ADAM28 ADAMTS10 ADAMTS12 ADAMTSL2 ADAMTSL5 ADCY2 ADCY7 ADCY9 ADGRA1 ADGRE1 ADGRE2 ADH1B ADH4 ADNP2 AEBP1 AFDN AFF1 AGAP2 AGFG2 AGL AGPAT3 AGPAT4 AGR3 AGT AGXT2 AHCTF1 AHCYL1 AIMP1 AIRE AKAP3 AKIRIN2 AKR1A1 AKR1C4 AKR7A2 ALCAM ALDH1A1 ALDH3A2 ALDH8A1 ALDOC ALG8 ALG9 ALKBH4 ALKBH8 ALOXE3 ALPK3 AMIGO3 AMPH AMTN ANGPTL1 ANGPTL2 ANGPTL3 ANKMY2 ANKRD13C ANKRD13D ANKRD2 ANKRD20A1 ANKRD27 ANKRD33 ANKRD36C ANKRD60 ANO3 ANXA13 AOC2 AP2B1 AP4S1 APOA2 APOBEC1 APOL3 AQP9 ARF4 ARFGAP1 ARFRP1 ARHGAP30 ARHGDIG ARHGEF1 ARHGEF18 ARHGEF33 ARHGEF6 ARID1B ARID2 ARL5C ARL8A ARMC10 ARMC2 ARMH4 ARPC1B ARPC4 ARRB2 ARSI ARV1 ASB2 ASCC3 ASIC3 ASTL ASXL2 ATAD3C ATF6B ATG14 ATG16L1 ATG4D ATP11C ATP1A1 ATP2A1 ATP2C1 ATP5ME ATP5MJ ATP6V0B ATP6V0D2 ATP6V0E1 ATP8A2 ATP8B4 ATRN ATXN3 ATXN7 AURKAIP1 AVP AZU1 B3GALT2 B3GNT6 B3GNT8 B4GAT1 BABAM2 BANF1 BANF2 BAZ2A BBIP1 BBOX1 BBS10 BBS7 BCCIP BDH2 BEAN1 BEND7 BEST1 BEST2 BGN BICD1 BICDL1 BIRC6 BIRC7 BMPR2 BOP1 BPGM BRAP BRCA2 BRF1 BRMS1 BTBD10 BTBD3 BTG1 BTN3A2 BTN3A3 BZW2 C10orf71 C11orf21 C11orf24 C11orf68 C12orf71 C14orf93 C16orf96 C17orf107 C17orf67 C17orf75 C19orf25 C19orf84 C1QB C1QTNF4 C1QTNF8 C1orf141 C1orf162 C2CD5 C2orf42 C2orf78 C4orf33 C5AR1 C6 C6orf136 C6orf62 C8orf82 C9orf85 CAAP1 CABP1 CABP7 CALHM3 CALN1 CAPN15 CARD11 CARD6 CARF CARM1 CARMIL1 CASKIN1 CASP10 CASQ1 CASR CASTOR2 CATSPERT CBFA2T3 CBL CC2D2B CCAR2 CCDC120 CCDC134 CCDC14 CCDC166 CCDC167 CCDC18 CCDC180 CCDC185 CCDC42 CCDC74A CCDC8 CCDC85C CCDC89 CCDC90B CCDC9B CCKAR CCL15 CCL16 CCN6 CCNO CCNY CCP110 CCRL2 CCT6B CD151 CD160 CD163L1 CD19 CD209 CD247 CD2BP2 CD300LB CD46 CD48 CD53 CD81 CD93 CDADC1 CDC123 CDC14A CDC40 CDH12 CDH22 CDH5 CDHR1 CDHR3 CDHR4 CDHR5 CDK1 CDK15 CDK17 CDK19 CDK4 CDK7 CDK8 CDK9 CDYL CEACAM1 CEP162 CEP164 CEP43 CEP85 CES1 CES3 CETN3 CETP CFAP410 CFH CHCHD2 CHCHD3 CHD1 CHD4 CHEK2 CHMP2A CHMP2B CHPF2 CHRND CHST5 CHTF18 CHURC1-FNTB CIB3 CIBAR2 CIITA CILP CIMIP2B CIMIP4 CIRSR CKAP2L CKLF-CMTM1 CKMT2 CLASP1 CLCN5 CLCNKA CLDN16 CLDN5 CLEC12B CLEC14A CLEC2B CLIC1 CLIC2 CLIC3 CLMN CLMP CLN3 CLNS1A CLRN1 CLRN3 CMKLR1 CMTM2 CNGA3 CNOT4 CNR1 CNTLN CNTN6 COL10A1 COL16A1 COL1A2 COL27A1 COL7A1 COL9A1 COLEC11 COMMD7 COMT COP1 COPG1 COPG2 COQ5 CORIN COX17 COX18 COX4I2 COX6A1 CPEB2 CPM CPNE2 CREB3 CREM CRHBP CRIP2 CRK CRYAB CRYBB3 CSF3R CSNK1E CSPP1 CSRNP3 CST9 CSTF3 CT45A10 CTAGE6 CTAGE9 CTBP2 CTIF CTNND1 CTR9 CTSD CTSZ CUL9 CUTA CWF19L1 CXCR2 CXCR5 CYB5R2 CYB5R5 CYFIP2 CYGB CYP11B2 CYP17A1 CYP2W1 CYP39A1 CYP4A11 CYP4A22 CYP4F2 CYP8B1 CYRIB CYTH4 DAAM2 DBP DCAF10 DCAF11 DCAF15 DCAF17 DCAF5 DCAF8 DCBLD2 DCP1A DCT DCUN1D2 DCXR DDAH2 DDC DDIT3 DDR1 DDX24 DDX49 DEAF1 DECR2 DEFB104B DEFB115 DEFB118 DEFB119 DEFB121 DEFB126 DELE1 DENND11 DENND6B DEPDC1B DEPDC5 DEPP1 DERA DERL1 DERL2 DGKD DGKE DGKQ DHRS2 DHX16 DHX40 DHX58 DHX9 DIO2 DIP2A DLC1 DLD DLEC1 DLST DMAC1 DMD DNAAF4 DNMT3A DNMT3L DOCK2 DOCK6 DOK1 DORIP1 DPAGT1 DPEP2 DPP3 DPY19L3 DRC3 DRG2 DRP2 DTYMK DUS2 DUSP12 DUSP7 DYNLL1 E2F1 EARS2 EBLN2 EDARADD EEA1 EEF1AKMT1 EEFSEC EFHC2 EGF EIF1 EIF1AD EIF2AK1 EIF2AK4 EIF2B2 EIF2D EIF2S3 EIF3CL EIF4EBP2 ELANE ELAVL4 ELMO3 ELMOD3 ELOVL7 ELP4 EMC1 EMP1 ENTPD6 EPHA2 EPS8L2 ERC2 ERF ERG ERGIC2 ERGIC3 ESCO2 ESM1 ESR1 ESYT1 ETNK1 ETV2 ETV3L EVPL EXOC2 EXOC3L1 EXOC3L2 EXOC8 EXOSC4 EXPH5 EXTL2 FABP1 FAM107A FAM117A FAM120A FAM120AOS FAM167B FAM222B FAM228B FAM234B FAM78A FAM8A1 FANCI FASTK FBF1 FBP1 FBRS FBXO2 FBXO22 FBXO30 FBXO38 FBXO40 FBXO44 FBXO48 FBXW10 FBXW9 FCMR FCRLA FCSK FEM1A FEM1C FER1L5 FERMT1 FES FEZ1 FEZ2 FFAR1 FGF1 FGF8 FGL1 FGR FHL1 FILIP1 FIZ1 FKBP8 FLNC FLRT1 FLT4 FLYWCH2 FMNL2 FMO2 FNDC10 FNDC11 FOXD4L1 FOXE3 FOXI1 FOXM1 FOXR1 FOXR2 FOXRED2 FPR2 FPR3 FRK FRMD7 FSD1L FUOM FUT2 FUT3 FUT4 FXYD2 FZD1 FZD9 G2E3 G6PC2 GABARAPL1 GABRA3 GABRE GABRG3 GAL3ST3 GALK1 GALP GARIN2 GAS2L2 GAS2L3 GCDH GCKR GCM1 GCNT3 GDE1 GDI1 GEMIN7 GEN1 GGACT GGN GGT6 GIMAP1 GIMAP2 GIN1 GIPC1 GIT2 GJC1 GLB1L GLDN GLOD5 GLRX2 GLRX3 GLT6D1 GLUD2 GMFG GMPPB GNG2 GNL3 GOLGA4 GOT1 GOT2 GP5 GP9 GPATCH1 GPATCH2L GPATCH4 GPD1 GPHRA GPNMB GPR132 GPR137C GPR151 GPR160 GPR162 GPR183 GPR20 GPR75 GPRASP3 GPRIN3 GRB10 GRK5 GRN GSPT2 GSTA1 GSTM1 GSTM2 GSTM5 GTF2H3 GTF3C2 GTPBP4 GUCA2A GUCD1 GYS1 GZMM H1-1 H3C6 H4C11 H4C12 H4C9 HABP4 HAMP HAO2 HAPLN1 HAPLN4 HAUS7 HBZ HDHD5 HEATR6 HEBP2 HECTD2 HECTD3 HEG1 HELZ2 HES1 HESX1 HGD HGFAC HIF1A HINFP HINT3 HK1 HKDC1 HLA-DMB HLA-DPA1 HLA-DPB1 HLA-DRA HMGCR HMGCS2 HMHB1 HNF4A HNRNPA0 HNRNPM HOPX HOXA2 HOXA7 HOXB5 HOXD12 HOXD3 HOXD4 HOXD9 HPD HPN HRC HRCT1 HS6ST2 HSCB HSD17B2 HSF2 HSF4 HSPA12B HSPA1B HSPB6 HSPB9 HTR2C HTR3A HTR3E HTR5A HUNK HYAL1 HYCC2 HYKK IARS2 IBTK ICMT IDUA IER2 IER5L IFI27 IFI35 IFI44 IFITM3 IFITM5 IFRD2 IFT172 IGDCC4 IGFL1 IGFL4 IGFLR1 IGHMBP2 IGSF23 IKBKE IL13 IL17REL IL18 IL18R1 IL1A IL1R1 IL20RA IL31RA IL6 ILDR1 IMP3 IMP4 INAVA ING4 INHBC INHBE INO80 INO80C INPP5J INPPL1 INSYN2A INTS10 IQCK IQCN IRF1 IRF2BPL ITFG2 ITGA2B ITGAD ITGAL ITGB2 ITGB6 ITGB7 ITIH1 ITPR3 IYD JAGN1 JAKMIP2 JAKMIP3 JCAD JOSD1 JPT1 KASH5 KATNBL1 KBTBD12 KCND1 KCNJ13 KCNK3 KCNMA1 KCNMB1 KCNQ2 KCNS1 KCTD10 KCTD19 KCTD21 KCTD4 KDM5A KDM5D KDM7A KERA KHSRP KIAA2013 KICS2 KIF12 KIF16B KIF19 KIF20B KIF21A KIF3A KIF5A KIFC3 KIZ KLB KLHDC9 KLHL1 KLHL20 KLHL31 KLHL35 KLHL4 KLHL40 KLHL42 KLHL6 KLK12 KLK15 KLK7 KLK9 KRIT1 KRT36 KRT72 KRT80 KRT9 KRTAP10-5 KRTAP12-2 KRTAP17-1 KRTAP2-3 KRTAP5-4 KRTAP5-5 KRTAP5-6 KRTCAP3 LAG3 LAMA3 LAMA4 LAMB2 LAMP1 LAMTOR3 LARS1 LCE3D LCN9 LCP2 LDB2 LDHAL6B LDLR LDLRAD4 LEMD2 LEP LGALS14 LGALS3BP LIMCH1 LIMS1 LINGO4 LIPC LIPF LIPT2 LMNTD1 LNP1 LONP2 LOXL3 LPAR5 LPCAT4 LPIN2 LPL LRGUK LRIG2 LRMDA LRRC24 LRRC25 LRRC3 LRRC36 LRRC37B LRRC49 LRRC73 LRRN3 LRRN4 LRTM2 LRWD1 LST1 LTAP1 LTBP3 LTC4S LTF LY9 LYG1 LYSMD1 LYSMD3 LYZL1 LZTFL1 M1AP MAB21L3 MAB21L4 MACROD1 MACROH2A1 MADD MAFK MALL MAML3 MAMSTR MAN2A1 MANBA MAP1LC3B2 MAP3K11 MAP3K12 MAP3K2 MAP3K7CL MAP3K8 MAP4K2 MAPK14 MAPKAP1 MAST2 MASTL MATN4 MBNL2 MC3R MCCC2 MCM10 MCU MDC1 MDH1 MDM4 ME2 MEAK7 MED1 MED22 MEDAG MELTF MEOX1 MESP2 METAP1 METTL13 METTL21A METTL4 METTL8 MFAP4 MFHAS1 MGAT3 MGAT4B MGAT5 MGRN1 MIA2 MIB2 MICALL1 MID1 MIDEAS MIEF2 MIF4GD MIMS2 MIS12 MITD1 MKRN2 MLC1 MLEC MLF2 MMP23B MMS19 MOB1B MOB3A MON1A MOV10L1 MPC2 MPDZ MPPED1 MPZL3 MRGPRX2 MRPL13 MRPL19 MRPL2 MRPL28 MRPL4 MRPS24 MRPS28 MRPS34 MRRF MRS2 MRTO4 MS4A8 MSH2 MSH3 MSL2 MSS51 MTAP MTBP MTMR10 MTMR11 MTPN MUC12 MUC13 MUL1 MX2 MXRA8 MYBL1 MYF5 MYF6 MYL10 MYL6B MYL9 MYLK3 MYO18A MYO9A MYORG MYOZ3 MZT2A NAXE NBEAL1 NCAM1 NCBP1 NCBP2L NCEH1 NCF4 NCK1 NCKAP5 NCOA5 NDC80 NDFIP2 NDST4 NDUFA13 NDUFA6 NDUFAF4 NDUFB2 NDUFB3 NDUFS2 NECAB2 NEK4 NELFE NEURL1B NFAM1 NFAT5 NFIX NFKB1 NHLRC2 NIF3L1 NINJ2 NIPAL3 NIT1 NKAPL NKG7 NKIRAS2 NKPD1 NLGN3 NLRP3 NOCT NOD2 NOS3 NOX3 NOX5 NOXO1 NPEPPS NPIPA8 NPLOC4 NPRL2 NR2C1 NR2F6 NRBP1 NRIP2 NRN1L NRXN2 NSMCE2 NUBP1 NUCB2 NUDT13 NUDT5 NUP50 NYAP2 OAS2 OAZ2 OBP2B OCIAD1 OGA OGDH OLFM1 OPA1 OPRM1 OR10G9 OR10S1 OR11H6 OR1B1 OR1E2 OR1J2 OR1J4 OR1L3 OR1N1 OR2AK2 OR2L3 OR2T33 OR2W3 OR4A16 OR4A5 OR4C13 OR4C6 OR4N5 OR56A4 OR56B4 OR5D16 OR7E24 OR7G3 OR8A1 OR8H1 OR9G1 ORC2 ORC5 OSBP OVOL1 P2RX1 PABIR1 PABPC3 PABPC4 PACS1 PADI4 PAICS PALM PAPOLB PARVG PBX3 PCDHA10 PCDHA11 PCDHA5 PCDHA6 PCDHA8 PCDHA9 PCDHB10 PCDHB11 PCDHB12 PCDHB14 PCDHB16 PCDHB2 PCDHB8 PCDHGA12 PCK2 PCM1 PCYT1A PDC PDCD6IP PDE11A PDE1A PDE6D PDIA3 PDZD2 PEAK1 PELI1 PEMT PER2 PER3 PES1 PEX13 PEX16 PF4 PF4V1 PFN3 PGA4 PGBD5 PGLYRP1 PGLYRP2 PGM2 PGPEP1L PHACTR1 PHAX PHETA2 PHF19 PHF23 PHLDB1 PHPT1 PHTF1 PHYHIP PICALM PIGK PIGO PIK3C2A PIK3R4 PIM3 PINK1 PIP4K2A PIP4P1 PIP5K1C PIWIL4 PKD2L1 PKD2L2 PKM PLA2G5 PLAC8L1 PLCH2 PLD3 PLD4 PLEC PLEKHH3 PLEKHJ1 PLEKHO1 PLG PLGLB1 PLIN1 PLIN2 PLK5 PLOD3 PLPBP PLPP1 PLPP7 PLS3 PM20D1 PM20D2 PMCH PMEL PNCK PNMA1 PNMA3 POC1B POF1B POGLUT1 POGZ POLA2 POLE POLG POLR2F POLR2I POLR3B POLR3D POM121 POMK POMT2 PON1 POP5 POP7 POSTN PPARG PPAT PPDPFL PPFIA4 PPFIBP1 PPIB PPIF PPM1G PPM1L PPOX PPP1R13B PPP1R16B PPP2R3A PPP2R5D PPP3CB PPP6R1 PRCD PRDM9 PRELP PRKAB2 PRKACB PRKAG2 PRKCSH PRKRIP1 PRLR PROB1 PROC PROP1 PROSER2 PRPF19 PRPF38B PRPF39 PRR12 PRR13 PRR23B PRR23D2 PRRC1 PRRG2 PRRX2 PRTN3 PRXL2B PSD2 PSD3 PSD4 PSENEN PSKH2 PSMB1 PSMB2 PSMB7 PSMC3 PSMD4 PSME2 PSME4 PSPC1 PSTPIP1 PTCD2 PTGES3 PTK2B PTPN1 PTPN6 PTPRA PTPRQ PTRH1 PTS PUS10 PVALB PVRIG PXDN PYCR3 PYROXD2 R3HCC1L R3HDML RAB17 RAB24 RAB3IL1 RAB40B RAB42 RAB4A RABEP2 RABGEF1 RACK1 RAD17 RAD51B RAD51C RAI1 RAMAC RANBP17 RANGAP1 RAP1GAP2 RAP1GDS1 RAPGEF4 RARRES2 RASGEF1A RASGEF1B RASSF2 RAVER1 RAX2 RBKS RBL1 RBM12B RBM14-RBM4 RBM18 RBM38 RBP1 RBPJL RC3H2 RCN2 RCSD1 RDH11 RDH8 REEP3 REG1A REG3G REL REN REPS1 RETN RETREG1 RETSAT REXO4 RFNG RFTN2 RFX1 RFX8 RGN RGPD8 RGS14 RGS9BP RHNO1 RHPN1 RIIAD1 RIMS1 RIPK2 RITA1 RLN2 RMDN2 RNF123 RNF138 RNF139 RNF148 RNF208 RNF215 RNF225 RNF31 RNFT2 RNPEPL1 ROBO4 RPL13 RPL14 RPL19 RPL24 RPL27 RPL37A RPL7A RPLP2 RPRD1B RPRD2 RPS13 RPS2 RPS27 RPS4Y1 RPS6KA1 RPS6KA4 RPS8 RPS9 RRAGC RRAS RRM2B RRP12 RSF1 RSPH1 RSPH6A RSRC2 RTN3 RTP3 RUFY4 RUMY1 RUSC1 RXFP4 S100A10 S100A14 S100A16 S100A2 S100B S1PR3 S1PR4 SAA2-SAA4 SAAL1 SACK1H SAFB2 SAGE1 SALL4 SAMD9 SAP30 SARNP SATB2 SAXO4 SCFD1 SCGB2A1 SCRN3 SCTR SCUBE2 SDHAF4 SDR39U1 SEC11A SEC11C SEC13 SEC14L1 SEC24A SECTM1 SELENBP1 SEMA3F SEMA3G SEMA6B SENP3 SEPHS2 SERINC2 SERP1 SERPING1 SESN1 SETD2 SETD3 SF3A2 SF3B4 SFN SFR1 SFRP1 SFSWAP SFT2D1 SFT2D3 SFTA2 SFTPA1 SFTPD SGCZ SH2D6 SH3TC1 SHD SHPK SHROOM1 SHROOM3 SIAH1 SIAH3 SIGIRR SIGLEC12 SIGLEC6 SIGLEC9 SIN3B SIRPB2 SKAP1 SKP1 SLAIN2 SLAMF1 SLC10A5 SLC13A1 SLC15A2 SLC15A3 SLC15A4 SLC16A4 SLC16A5 SLC20A1 SLC20A2 SLC22A12 SLC22A6 SLC22A9 SLC25A10 SLC25A18 SLC25A19 SLC25A27 SLC25A29 SLC25A4 SLC25A44 SLC25A45 SLC26A8 SLC27A5 SLC2A4 SLC33A2 SLC35B1 SLC35B2 SLC35D4 SLC35E2B SLC36A1 SLC36A4 SLC38A8 SLC39A4 SLC41A2 SLC41A3 SLC43A3 SLC44A2 SLC44A3 SLC45A2 SLC49A3 SLC49A4 SLC52A2 SLC5A1 SLC5A2 SLC61A1 SLC66A3 SLC67A1 SLC67A2 SLC6A12 SLC6A14 SLC6A17 SLC6A18 SLC6A8 SLC7A8 SLC7A9 SLCO2B1 SLCO4A1 SLIT3 SLN SMAD4 SMIM19 SMIM9 SMTNL1 SMTNL2 SMYD2 SNF8 SNRNP35 SNX20 SNX24 SOD3 SORL1 SOSTDC1 SOX7 SP110 SP140 SPACA9 SPATA16 SPATA32 SPATC1L SPATS1 SPIN2A SPMAP2L SPMIP3 SPMIP5 SPOCD1 SPPL2A SPRR1A SPRR2F SPRYD4 SPRYD7 SPTBN5 SPTLC3 SRC SRGAP1 SRGN SRL SRMS SRPK2 SRPRB SRR SRSF3 SS18L1 SSBP3 SSC5D SSTR5 STAMBPL1 STAP2 STARD3NL STARD4 STARD7 STAT2 STAT3 STAT6 STH STING1 STK10 STK11 STK35 STN1 STOML1 STON2 STPG3 STRADA STX10 STXBP5 SUCLG1 SUGP2 SULF1 SULT1B1 SVIL SYCP1 SYCP2 SYDE2 SYNE1 SYNJ2BP SYT6 SYTL2 SZT2 TACC1 TAF3 TAF5L TAF7 TAPT1 TAS2R31 TAX1BP1 TBC1D10C TBC1D16 TBC1D20 TBC1D21 TBCCD1 TBCK TBL3 TBPL2 TBX22 TCEAL5 TCF7L1 TCIM TCL1A TCL1B TCTN3 TDRP TEK TEN1 TENM4 TEP1 TEX2 TEX22 TEX264 TFDP1 TFEC TFF2 TFPT TGFBR2 THAP4 THBS2 THG1L THTPA TIA1 TIAL1 TIMM44 TIMP3 TLCD3A TLCD4-RWDD3 TLN1 TLR1 TM4SF1 TM4SF19 TM4SF4 TM9SF1 TMCC1 TMEM100 TMEM114 TMEM126B TMEM128 TMEM132A TMEM140 TMEM167A TMEM170B TMEM175 TMEM202 TMEM213 TMEM220 TMEM234 TMEM243 TMEM278 TMEM38A TMEM39A TMEM41B TMEM45B TMEM53 TMEM72 TMEM81 TMIGD2 TMPRSS2 TMPRSS3 TMTC2 TNFAIP2 TNFRSF1B TNFRSF25 TNFRSF4 TNFSF8 TNKS TNNT3 TNRC6C TNXB TOB1 TOB2 TOLLIP TOMM70 TOP1 TP53AIP1 TP53RK TP53TG3D TP73 TPH2 TPM2 TPM3 TPPP2 TPST1 TRAF5 TRAF7 TRAIP TRAM2 TRAPPC1 TRARG1 TREM2 TREML2 TRIM14 TRIM15 TRIM35 TRIM39-RPP21 TRIM41 TRIM74 TRMT5 TRMT61B TRPM7 TRPV2 TRUB2 TSC22D2 TSC22D4 TSEN2 TSGA13 TSHZ1 TSLIG3B TSPAN1 TSPAN12 TSPAN14 TSPAN31 TSPAN32 TSPAN4 TSPAN5 TSPYL5 TSR3 TSSC4 TSSK6 TSTD2 TTC13 TTC34 TTC39B TTI1 TTK TTLL10 TTLL2 TUB TUBGCP3 TUT1 TXLNB TXNDC16 TXNDC17 TXNL4B TYK2 TYSND1 U2AF1L4 U2AF2 UBA7 UBALD1 UBAP1 UBAP2 UBE2D1 UBE2H UBE2J2 UBE2N UBE2V2 UBE3C UBR3 UBTD1 UBXN2A UBXN4 UBXN6 UCK2 UCN UCN3 UFL1 UFSP2 ULK2 UNG UPK3B UPP1 UQCR10 UQCRB URB2 UROD USP35 USP44 USP46 USP6 UVRAG VAC14 VAMP8 VCP VCPKMT VDAC2 VDR VGLL4 VIP VLDLR VN1R4 VPREB1 VPS18 VPS33A VPS35L VPS4A VRK2 VSIG10 VSIG8 VWA7 WAS WASF1 WASHC5 WBP2NL WBP4 WDFY4 WDR20 WDR45B WDR47 WDR70 WDR83OS WDR88 WFDC1 WFIKKN1 WIZ WNK4 WSB1 WT1 XAF1 XDH XKR6 XRCC4 XRCC6 XTBD1 YARS2 YME1L1 YPEL5 YWHAH ZBP1 ZBTB12 ZBTB20 ZBTB22 ZBTB25 ZBTB4 ZBTB7B ZC3H6 ZC3H7B ZC3HC1 ZCCHC14 ZCCHC8 ZDHHC1 ZDHHC17 ZDHHC5 ZDHHC7 ZFAND1 ZFP14 ZFP36L1 ZFR2 ZFTA ZGLP1 ZMAT5 ZMIZ2 ZMYM4 ZMYM5 ZNF124 ZNF2 ZNF207 ZNF208 ZNF233 ZNF236 ZNF322 ZNF326 ZNF407 ZNF430 ZNF444 ZNF511 ZNF518A ZNF519 ZNF527 ZNF556 ZNF579 ZNF592 ZNF611 ZNF616 ZNF639 ZNF687 ZNF7 ZNF70 ZNF705A ZNF710 ZNF714 ZNF770 ZNF771 ZNF774 ZNF839 ZNF92 ZNG1A ZNRD2 ZPBP2 ZSCAN10 ZSCAN30 ZSWIM4 ZSWIM9 ZZZ3

Column: pcbi.1009224.s006.xlsx-KIRP-Unnamed_8
Caption: Selected samples and features.(XLSX)  Click here for additional data file
Genes (1010): AADACL3 AADACL4 AAMP AASDHPPT ABCA12 ABCB6 ABCG4 ACAD8 ACAP3 ACAT1 ACKR3 ACOT7 ACRV1 ACSF3 ACSL3 ACTL8 ACTRT2 ADAD2 ADAMTS15 ADAMTS18 ADAMTS8 AGAP1 AGFG1 AGMAT AGRN AGTRAP AGXT AHDC1 AJAP1 AKR7A2 AKR7A3 ALDH4A1 ALG9 ALKBH8 ALPG ALPI ALPL ALPP ANG ANGPTL5 ANGPTL7 ANKK1 ANKMY1 ANKRD11 ANKRD65 ANKZF1 ANO7 AP1S3 APEX1 APLP2 APOA1 APOA4 APOA5 APOC3 APRT AQP12A AQP12B ARCN1 ARHGAP20 ARHGAP32 ARHGAP42 ARHGEF10L ARHGEF12 ARHGEF16 ARHGEF19 ARHGEF40 ARID1A ARL4C ARMC9 ARPC2 ASAP3 ASB1 ASB18 ASIC4 ATAD3A ATAD3B ATAD3C ATG16L1 ATG4B ATG9A ATIC ATM ATMIN ATP13A2 ATP2C2 ATP5IF1 ATP5MG AUNIP AURKAIP1 B3GALT6 B3GAT1 B3GNT7 BACE1 BANP BARX2 BCL9L BCO2 BCS1L BIRC2 BIRC3 BLID BOK BSX BTG4 BUD13 C11orf52 C11orf65 C11orf71 C11orf87 C16orf46 C16orf95 C1QA C1QB C1QC C1QTNF12 C1QTNF5 C1orf159 C1orf167 C1orf174 C2CD2L C2orf72 CA5A CA6 CAB39 CADM1 CALML6 CAMK2N1 CAMTA1 CAPN10 CAPZA2 CAPZB CARD16 CARD18 CASP1 CASP4 CASP5 CASP9 CASZ1 CATSPER4 CAV1 CAV2 CBFA2T3 CBL CCDC15 CCDC27 CCL20 CCNB1IP1 CCNL2 CD164L2 CD3D CD3E CD3G CD52 CDA CDC42 CDH13 CDH15 CDK10 CDK11A CDK11B CDK5R2 CDKN2A CDKN2B CDON CDT1 CDYL2 CELA2A CELA2B CELA3A CELA3B CENATAC CENPN CEP104 CEP126 CEP164 CEP85 CFAP107 CFAP300 CFAP65 CFAP68 CHD5 CHEK1 CHMP1A CHPF CHRND CHRNG CIBAR2 CIROZ CLCN6 CLCNKA CLCNKB CLDN25 CLEC3A CLIC4 CLMB CLMP CLSTN1 CMC2 CMIP CNKSR1 CNOT9 CNPPD1 CNR2 CNTN5 COL4A3 COL4A4 COL6A3 COPS7B COPS8 COPS9 CORT COTL1 COX4I1 CPLANE2 CPNE7 CRISPLD2 CROCC CRTAM CRYAB CRYBA2 CRYBG2 CTDSP1 CTNNBIP1 CTRC CTU2 CUL3 CUL5 CWF19L2 CXCR1 CXCR2 CXCR5 CYBA CYP27A1 D2HGDH DAW1 DBNDD1 DCPS DCUN1D5 DDI1 DDI2 DDOST DDX10 DDX25 DDX6 DEF8 DES DFFA DFFB DGKD DHDDS DHRS3 DIS3L2 DISP3 DIXDC1 DLAT DNAAF1 DNAJB2 DNAJC11 DNAJC16 DNAJC8 DNER DNPEP DOCK10 DPAGT1 DPEP1 DRAXIN DRC11 DRC12 DRC4 DRD2 DSCAML1 DTYMK DUSP28 DVL1 DYNC2H1 DYNLRB2 E2F2 ECE1 ECEL1 EDDM3A EDDM3B EFHD1 EFHD2 EI24 EIF4E2 EIF4G3 ELMOD1 ELOA EMC1 EMC8 ENO1 EPB41 EPHA2 EPHA4 EPHA8 EPHB2 ERFE ERRFI1 ESAM ESPN ESPNL ETS1 EXOSC10 EXPH5 EXTL1 EYA3 FAAP20 FAM110D FAM124B FAM131C FAM43B FAM76A FANCA FARP2 FARSB FBLIM1 FBXO2 FBXO31 FBXO36 FBXO42 FBXO44 FBXO6 FCN3 FDX1 FDXACB1 FEV FEZ1 FGR FHAD1 FLI1 FN1 FNDC10 FOXC2 FOXF1 FOXL1 FOXR1 FOXRED1 FSIP2 FUCA1 FXYD2 FXYD6 FYRD1 GABRD GAL3ST2 GALE GALNS GAN GBX2 GCSH GIGYF2 GINS2 GLB1L GLB1L2 GLB1L3 GMEB1 GMPPA GNB1 GPATCH3 GPBAR1 GPC1 GPN2 GPR153 GPR157 GPR3 GPR35 GPR55 GRAMD1B GRHL3 GRIA4 GRIK4 GSE1 GUCY1A2 H2AX H6PD HDAC4 HDLBP HEPACAM HEPN1 HES2 HES3 HES4 HES5 HES6 HINFP HJURP HMBS HMGCL HMGN2 HNRNPC HNRNPCL1 HNRNPR HOATZ HP1BP3 HSBP1 HSD17B2 HSDL1 HSPA8 HSPB2 HSPB7 HSPG2 HTR1D HTR2B HTR3A HTR3B HTR6 HYLS1 HYOU1 ICMT ID3 IFFO2 IFI6 IFNLR1 IFT46 IFT54 IGFBP2 IGFBP5 IGSF21 IGSF9B IHH IL10RA IL17C IL18 IL22RA1 ILKAP ING5 INHA INPP5D INTS11 IRF8 IRS1 ISG15 ITM2C JAM3 JAML JHY JPH3 KAZN KBTBD3 KCNAB2 KCNE4 KCNG4 KCNJ1 KCNJ13 KCNJ5 KDM1A KIAA0513 KIAA2013 KIF17 KIF1A KIF1B KIRREL3 KLHDC4 KLHDC7A KLHL17 KLHL21 KLHL30 KLHL33 KLHL36 KMT2A LACTBL1 LAYN LDLRAD2 LDLRAP1 LIN28A LRP1B LRRC38 LRRC47 LRRFIP1 LUZP1 LYPLA2 LZIC MAB21L4 MACO1 MAD2L2 MAF MAN1C1 MAP1LC3B MAP3K6 MASP2 MBTPS1 MC1R MCAM MEAK7 MED18 MEGF6 MET METTL17 MFAP2 MFF MFN2 MFRP MIB2 MICOS10 MIIP MLPH MLYCD MMEL1 MMP1 MMP10 MMP12 MMP13 MMP23B MMP27 MMP3 MMP7 MMP8 MOGAT1 MON1B MORN1 MPHOSPH6 MPZL2 MPZL3 MREG MROH2A MRPL20 MRPL44 MRTO4 MSANTD2 MSANTD4 MTAP MTFR1L MTHFR MTHFSD MTOR MUL1 MVD MXRA8 MYOM3 NADK NBL1 NBPF1 NBPF3 NCAM1 NCAPD3 NCMAP NDRG2 NDUFA10 NECAB2 NECAP2 NECTIN1 NEU2 NEU4 NFRKB NGEF NHEJ1 NHERF4 NIPAL3 NKAPD1 NLRX1 NMNAT1 NMUR1 NNMT NOC2L NOL9 NPAT NPHP4 NPPA NPPB NPPC NR0B2 NRGN NTM NUCLEOLIN NUDC NUDT7 NXPE1 NXPE2 NXPE4 NYAP2 OAF OBSL1 OPCML OPRD1 OR10D3 OR10G4 OR10G7 OR10G8 OR10G9 OR10S1 OR11G2 OR11H4 OR11H6 OR4D5 OR4F5 OR4K13 OR4K17 OR4L1 OR4N5 OR5AU1 OR6B2 OR6B3 OR6M1 OR6S1 OR6T1 OR6X1 OR8A1 OR8B12 OR8B4 OR8B8 OR8D1 OR8D4 OSGEP OSGIN1 OTOS OTUD3 PABPN1L PADI1 PADI2 PADI3 PADI4 PADI6 PAFAH1B2 PAFAH2 PANK4 PANX3 PAQR7 PARK7 PARP2 PASK PATE1 PATE2 PATE3 PATE4 PAX3 PAX7 PCSK7 PDCD1 PDE6D PDGFD PDIK1L PDPN PECR PER2 PER3 PEX10 PEX14 PGD PGR PHACTR4 PHF13 PHLDB1 PID1 PIEZO1 PIGV PIH1D2 PIK3CD PINK1 PIP4P1 PITHD1 PKNOX2 PLA2G2A PLA2G2C PLA2G2D PLA2G2E PLA2G2F PLA2G5 PLCD4 PLCG2 PLCH2 PLEKHG5 PLEKHM2 PLEKHN1 PLOD1 PNKD PNP PNRC2 POGLUT3 POU2AF1 POU2AF2 POU2F3 PPP1R7 PPP1R8 PPP2R1B PRAMEF1 PRAMEF10 PRAMEF11 PRAMEF12 PRAMEF14 PRAMEF17 PRAMEF18 PRAMEF19 PRAMEF2 PRAMEF20 PRAMEF4 PRAMEF5 PRAMEF6 PRAMEF7 PRAMEF8 PRAMEF9 PRDM10 PRDM16 PRDM2 PRDM7 PRKAG3 PRKCZ PRLH PRR21 PRSS56 PRXL2B PSMD1 PTAFR PTMA PTPRN PTS PUS3 PUSL1 RAB17 RAB39A RAB42 RAMP1 RAP1GAP RBM44 RBM7 RBP7 RCAN3 RCC1 RCC2 RDX RER1 RERE RESP18 RETREG2 REXO2 RHBDD1 RHCE RHD RNASE1 RNASE10 RNASE11 RNASE12 RNASE13 RNASE2 RNASE3 RNASE4 RNASE6 RNASE7 RNASE8 RNASE9 RNF166 RNF186 RNF207 RNF214 RNF223 RNF25 RNF26 RNPEPL1 ROBO3 ROBO4 RPA2 RPGRIP1 RPL11 RPL13 RPL22 RPL37A RPS25 RPS6KA1 RPUSD4 RUFY4 RUNX3 SAG SAMD11 SC5D SCG2 SCLY SCN2B SCN3B SCN4B SCNN1D SDF4 SDHB SDHD SDR42E1 SELENON SERPINE2 SESN2 SFN SGPP2 SH2D5 SH3BGRL3 SH3BP4 SIAE SIDT2 SIK2 SIK3 SIRAL1 SKI SLC11A1 SLC16A14 SLC19A3 SLC22A31 SLC23A3 SLC25A33 SLC25A34 SLC2A5 SLC2A7 SLC30A2 SLC35E2B SLC35F2 SLC37A2 SLC37A4 SLC38A8 SLC39A2 SLC45A1 SLC4A3 SLC66A1 SLC7A5 SLC9A1 SLN SMARCAL1 SMIM1 SMPDL3B SNAI3 SNED1 SNORC SNX19 SORL1 SP100 SP110 SP140 SP140L SPA17 SPATA19 SPATA21 SPATA2L SPATA3 SPATA33 SPEG SPEN SPG7 SPHKAP SPIRE2 SPP2 SPSB1 SRARP SRM SRPRA SRRM1 SRSF10 SSU72 ST14 ST3GAL4 ST7 STK11IP STK16 STK25 STK36 STMN1 STPG1 STT3A STX12 SUPT16H SYCE1L SYF2 SYTL1 SZRD1 TAF12 TAF1C TAGLN TARDBP TAS1R1 TAS1R2 TAS1R3 TBCEL TCEA3 TCF25 TECTA TENT5B TEP1 TES TEX12 TEX44 TEX46 TFEC THAP3 THAP4 THEMIS2 THY1 THYN1 TIGD1 TIMM8B TIRAP TLCD5 TM4SF20 TMBIM1 TMCO4 TMEM123 TMEM169 TMEM198 TMEM200B TMEM201 TMEM218 TMEM222 TMEM225 TMEM240 TMEM25 TMEM253 TMEM278 TMEM45B TMEM50A TMEM51 TMEM52 TMEM82 TMPRSS13 TMPRSS4 TMPRSS5 TNFRSF14 TNFRSF18 TNFRSF1B TNFRSF25 TNFRSF4 TNFRSF8 TNFRSF9 TNP1 TNS1 TP53AIP1 TP73 TPPP2 TPRG1L TRAPPC2L TRAPPC4 TREH TRIM29 TRIM63 TRIP12 TRNAU1AP TRNP1 TRPC6 TRPM8 TTC12 TTC34 TTC36 TTC5 TTLL10 TTLL4 TUBA4A TUBA4B TUBB3 TWIST2 UBASH3B UBE2F UBE2J2 UBE4A UBE4B UBIAD1 UBR4 UBXN10 UBXN11 UGT1A1 UGT1A10 UGT1A3 UGT1A4 UGT1A5 UGT1A6 UGT1A7 UGT1A8 UGT1A9 UPK2 USP10 USP2 USP28 USP37 USP40 USP48 UTS2 VAMP3 VAT1L VIL1 VPS11 VPS13D VPS26B VPS9D1 VSIG2 VWA1 VWA5A VWA5B1 WASF2 WDFY1 WDTC1 WFDC1 WNT10A WNT4 WNT6 WRAP73 WWOX XKR8 XRCC5 YAP1 YTHDF2 ZBTB16 ZBTB17 ZBTB40 ZBTB44 ZBTB48 ZC3H12C ZC3H18 ZCCHC14 ZDHHC18 ZDHHC7 ZFAND2B ZFPM1 ZNF142 ZNF202 ZNF219 ZNF276 ZNF436 ZNF469 ZNF593 ZNF683 ZNF778 ZW10
